Paper: PMC6125427
Gene lists read by software from the paper's tables and supplementary files (Rummagene). Names were converted to human gene symbols, whatever the organism studied; row order is not kept.

Column: 41598_2018_Article_31596.nxml--gene_name
Caption: Fig. 10 and in microgravity in Fig. 11. In hypergravity, a total number of 21**9**  Differentially regulated annotated transcripts in microgravity identified in the 19th DLR parabolic flight and TEXUS-49 suborbital ballistic rocket campaignsAKNALOC390988L3MBTL2TLN1VPS29EPHA6FCRLM1PCYT1BLOC643980
Genes (48): FHAD1, SCYL2, CACNA2D3, RPL4, RNF146, CCDC25, SMC2, ZNF25, RABGAP1L, ANKRD49, CLEC12A, SKP2, N4BP2L2, CAV1, NKAPD1, SPATA21, ZNF550, ATP6V1E1, CSTF2T, RNF43, UVRAG, LRRN2, NUP205, ARK2N, NUP88, PEX2, MCM10, MRS2, KLHL12, C6orf120, GPR45, SLC35A1, CLPX, XRN1, ALKBH3, HEATR3, CLK1, FAR2, COX11, SEC14L3, ANAPC1, PCNX4, CSTF3, ACRBP, VLDLR, SPICE1, SLFN11, BCAM

Column: 41598_2018_Article_31596.nxml--Gene_name
Genes (7): AKNA, L3MBTL2, VPS29, PCYT1B, TLN1, EPHA6, FCRLA
